Paper: PMC11096176
Gene lists read by software from the paper's tables and supplementary files (Rummagene). Names were converted to human gene symbols, whatever the organism studied; row order is not kept.

Column: 41467_2024_48173_MOESM4_ESM.xlsx-summary-Gene_names
Genes (682): ABCD3, ABCF1, ACAT1, ACIN1, ACOT7, ACTB, ACTC1, ACTG1, ACTR2, ADRM1, AHSG, AIFM1, AIMP1, AKAP11, ALB, ALDH18A1, ALYREF, ANKFY1, ANKRD28, AP2B1, APOA1, APOE, ARCN1, ARHGEF10, ARMC8, ARPC5L, ASNS, ATAD3A, ATAD3B, ATP1A1, ATP2A2, ATP5F1A, ATP5F1C, BAG2, BCLAF1, BMS1, BRIX1, BUB3, BYSL, C1QTNF3, C1orf167, C1orf35, C4A, C8orf33, CACYBP, CAD, CALML5, CAMSAP3, CAPRIN1, CAPZA1, CCAR1, CCAR2, CCDC88A, CCDC88C, CCT2, CCT3, CCT4, CCT5, CCT6A, CCT7, CCT8, CDK1, CEP70, CFAP20, CFL1, CHCHD3, CHERP, CHLSN, CHTOP, CKAP4, CKAP5, CLASP2, CLK2, CLNS1A, CLTC, CMBL, CNBP, CNOT1, CNP, COIL, COL18A1, COPRS, CORO1C, CPNE3, CPSF1, CPSF3, CPSF6, CPSF7, CSDE1, CTPS1, DAP3, DARS1, DBN1, DCD, DDB1, DDX1, DDX17, DDX18, DDX20, DDX21, DDX28, DDX39A, DDX3X, DDX47, DDX49, DDX5, DDX50, DDX54, DEK, DHX15, DHX30, DHX36, DHX37, DHX57, DHX9, DIMT1, DLAT, DNAJA1, DNAJA2, DNAJB1, DNAJC13, DNAJC7, DOCK7, DRG1, DSG3, DSP, E2F6, E2F7, EBNA1BP2, EEF1A1, EEF1B2, EEF1D, EEF1E1, EEF1G, EEF2, EFTUD2, EIF2S2, EIF2S3, EIF3A, EIF3C, EIF3D, EIF3E, EIF3G, EIF3I, EIF4A1, EIF4A3, EIF4B, EIF4G3, EIF5B, ELAVL1, ELMO2, EMD, EPB41, EPRS1, ERAL1, ERH, ERLIN2, ERP44, EWSR1, EXOSC10, EXOSC3, EXOSC4, EXOSC6, EXOSC7, EXOSC8, F13A1, F2, FARSA, FASN, FAU, FBL, FBLN1, FHL1, FLII, FLNA, FLNB, FOXRED1, FRYL, FTSJ3, GAPDH, GAR1, GART, GC, GEMIN4, GLYR1, GNAT1, GNB1, GNL3, GOLGA3, GPR107, GRWD1, GSN, GSTP1, GSTT1, GTF2I, GTF3C1, GTF3C3, H1-0, H1-10, H1-2, H2AC12, H2BC12, H3-5, H4C1, HACD3, HADHA, HADHB, HBA1, HBD, HCFC1, HDAC2, HDLBP, HDX, HNRNPA0, HNRNPA1, HNRNPA2B1, HNRNPA3, HNRNPC, HNRNPD, HNRNPDL, HNRNPF, HNRNPH1, HNRNPH2, HNRNPK, HNRNPL, HNRNPM, HNRNPR, HNRNPU, HNRNPUL1, HP1BP3, HPRT1, HRNR, HSD17B10, HSP90AA1, HSP90AB1, HSP90B1, HSPA1A, HSPA5, HSPA8, HSPA9, HSPD1, HSPH1, HTATSF1, IARS1, IGF2, IGF2BP1, IGF2BP3, IGFBP2, ILF2, ILF3, ILK, IMPDH2, IPO8, IRS4, IVNS1ABP, JAK1, KARS1, KCTD17, KCTD2, KCTD5, KHDRBS1, KHSRP, KIF11, KIF5B, KPNA2, KPNA3, KPNB1, KRI1, KRT1, KRT10, KRT14, KRT16, KRT2, KRT5, KRT6A, KRT8, KRT9, L3MBTL2, LARP1B, LARP7, LARS1, LBR, LCP1, LIMA1, LSM14A, LUC7L2, LUC7L3, LYAR, MAEA, MAGED2, MAP1B, MAP3K7, MAT2A, MATR3, MCM3, MCM5, MCM7, MGA, MOB1B, MOB2, MRM3, MRPL3, MRPL38, MRPS17, MRPS18B, MRPS2, MRPS22, MRPS23, MRPS27, MRPS28, MRPS31, MRPS34, MRPS35, MRPS5, MRPS7, MRPS9, MTA1, MTA2, MTHFD1L, MTMR14, MTREX, MYBBP1A, MYH10, MYH9, MYL12A, MYL6, MYO1B, MYO1C, MYO1D, MYO6, NAP1L1, NAT10, NCBP1, NDFIP1, NDUFS2, NEBL, NELFB, NKRF, NOC3L, NONO, NOP2, NOP56, NPEPPS, NPM1, NSMF, NT5C2, NTMT1, NUCLEOLIN, NUDT21, NUP160, OAT, OBI1, ODR4, OGT, OSBPL8, OTUD4, P4HB, PABPC1, PABPC4, PAICS, PARP1, PBRM1, PCBP1, PCBP2, PCMT1, PCNA, PDCD2L, PDHB, PDIA6, PFKFB2, PFKFB3, PFKFB4, PGAM5, PGRMC1, PHF5A, PHF6, PHGDH, PKM, PLEK, POLDIP2, POLR2C, POLRMT, POP1, PPAN, PPIA, PPM1A, PPM1B, PPP1CC, PPP2CB, PPP2R1A, PPP2R2A, PRDX1, PRDX2, PRDX4, PRDX6, PRKACA, PRKACB, PRKAR1A, PRKDC, PRMT1, PRMT5, PROSER1, PRPF19, PRPF3, PRPF31, PRPF4, PRPF40A, PRPF6, PRPF8, PRPS1L1, PRPSAP1, PSMA4, PSMC1, PSMC2, PSMC3, PSMC4, PSMC5, PSMC6, PSMD1, PSMD10, PSMD11, PSMD12, PSMD13, PSMD14, PSMD2, PSMD3, PSMD4, PSMD6, PSMD7, PSMD8, PSPC1, PTBP1, PTCD3, PTGES3, PUF60, QSOX1, RAB10, RAC2, RACK1, RALYL, RAN, RANBP10, RANBP9, RARS1, RB1CC1, RBBP4, RBM10, RBM14, RBM17, RBM19, RBM25, RBM39, RBM42, RBMX, RCC2, RCL1, RFC4, RGPD3, RIF1, RIOK1, RMND5A, RNF2, RPL10, RPL10A, RPL11, RPL12, RPL13, RPL13A, RPL14, RPL15, RPL17, RPL18, RPL18A, RPL19, RPL21, RPL22, RPL23, RPL23A, RPL24, RPL26, RPL27, RPL27A, RPL28, RPL29, RPL3, RPL30, RPL31, RPL32, RPL34, RPL35, RPL35A, RPL36, RPL36A, RPL4, RPL5, RPL6, RPL7, RPL7A, RPL8, RPL9, RPLP0, RPLP1, RPLP2, RPS10, RPS11, RPS13, RPS14, RPS15, RPS15A, RPS16, RPS17, RPS18, RPS19, RPS2, RPS20, RPS23, RPS24, RPS25, RPS26, RPS27A, RPS28, RPS3, RPS3A, RPS4X, RPS5, RPS6, RPS7, RPS8, RPS9, RPSA, RRP1, RRP15, RRP1B, RSL1D1, RTCB, RTRAF, RUVBL1, RUVBL2, S100A7, SART1, SCAF4, SCYL2, SDCBP, SDHB, SERBP1, SERPINC1, SERPINF1, SERPINH1, SF1, SF3A1, SF3A2, SF3A3, SF3B1, SF3B2, SF3B3, SF3B4, SF3B6, SFPQ, SKP1, SLC25A1, SLC25A11, SLC25A13, SLC25A3, SLC25A5, SLC25A6, SLC3A2, SLC4A1AP, SMARCA4, SMCHD1, SMNDC1, SNRNP200, SNRNP70, SNRPA1, SNRPB, SNRPB2, SNRPC, SNRPD1, SNRPD2, SNRPD3, SNW1, SPIN1, SPIN3, SPINDOC, SPTAN1, SPTBN1, SRP14, SRPK1, SRPK2, SRRM2, SRRT, SRSF1, SRSF10, SRSF2, SRSF3, SRSF5, SRSF6, SRSF7, SRSF9, SSB, SSBP1, SSR1, STAU1, STK38, STK38L, STRAP, STUB1, SVIL, SYNCRIP, TAB1, TAB2, TAB3, TAF4, TARBP1, TBX3, TCP1, TET2, TEX10, THBS1, THOC2, THOC3, THRAP3, TIMM44, TIMP3, TMA16, TMEM70, TMOD3, TMPO, TOGARAM2, TOP1, TPM3, TPR, TRA2A, TRA2B, TRIM28, TRIP12, TRIP6, TRMT10C, TSLIG3B, TSR1, TUBA1A, TUBA1B, TUBAL3, TUBB, TUBB4B, TUFM, TWF1, U2AF1, U2AF2, U2SURP, ULK1, UPF1, USP15, USP7, VDAC2, VDAC3, VIM, VPS4A, VRK3, WDR1, WDR26, WDR5, WDR6, WDR77, WWP2, XAGE1A, XPO5, XRCC5, XRCC6, XRN2, YBX1, YBX3, YWHAB, YWHAE, YWHAG, YWHAH, YWHAQ, YWHAZ, ZBTB2, ZC3H15, ZC3HAV1, ZNF207, ZNF326
